Paper: PMC5642578
Gene lists read by software from the paper's tables and supplementary files (Rummagene). Names were converted to human gene symbols, whatever the organism studied; row order is not kept.

Column: oncotarget-08-70579.nxml--Age_45
Caption: Table **2**  Summary of the correlation between clinicopathological features and mRNA expression counts of homeobox (HOX) family genesHOXA1HOXA2HOXA3HOXA4HOXA5HOXA6HOXA7HOXA9HOXA10HOXA11HOXA13HOXB1HOXB2HOXB3HOXB4HOXB5HOXB6HOXB7HOXB8HOXB9HOXB13HOXC4HOXC5HOXC6HOXC8HOXC9HOXC10HOXC11HOXC12HOXC13HOXD1HOXD3HOXD4HOXD8HOXD9HOXD10HOXD11HOXD12HOXD13
Genes (39): HOXA1, HOXA10, HOXA11, HOXA13, HOXA2, HOXA3, HOXA4, HOXA5, HOXA6, HOXA7, HOXA9, HOXB1, HOXB13, HOXB2, HOXB3, HOXB4, HOXB5, HOXB6, HOXB7, HOXB8, HOXB9, HOXC10, HOXC11, HOXC12, HOXC13, HOXC4, HOXC5, HOXC6, HOXC8, HOXC9, HOXD1, HOXD10, HOXD11, HOXD12, HOXD13, HOXD3, HOXD4, HOXD8, HOXD9
